Source: Rummagene, which extracts columns of genes from supplementary tables. Genes are given as human symbols even where the study used another organism, and not in the table's order.

Genes (21): AFF3, APOB, ARID1A, ATF7IP, BCL11A, BIRC6, BRAF, CACNA1A, CBFA2T3, CDKN2A, CEBPA, CHD4, CHEK2, CLIP1, DNAJB1, FAT3, FAT4, FOXL2, GNAS, HERC2, IL6ST
Column: CTM2-12-e670-s001.xls-Table_S4-Unnamed_2
Caption: 7377 genes, and 5451 synonymous somatic mutations were identified in 3740 genes (supplementary Table **S1**)  Supporting Information  Click here for additional data file

Genes (12): KIF1A, KIF5B, KRAS, MACF1, MCM3AP, MTOR, MYH9, NBEA, NIN, NIPBL, NOTCH1, PTPN13
Column: CTM2-12-e670-s001.xls-Table_S4-Unnamed_7
Caption: 7377 genes, and 5451 synonymous somatic mutations were identified in 3740 genes (supplementary Table **S1**)  Supporting Information  Click here for additional data file

Genes (14): CNOT9, PAX5, PTEN, RGPD3, RHPN2, RNF6, SIN3A, SMAD4, SMC3, TCIRG1, TP53, USP6, USP8, WNK4
Column: CTM2-12-e670-s001.xls-Table_S4-Unnamed_12
Caption: 7377 genes, and 5451 synonymous somatic mutations were identified in 3740 genes (supplementary Table **S1**)  Supporting Information  Click here for additional data file

Genes (41): ACOT13, ARSF, C1QBP, CALHM1, CCT8, CDC25C, CECR2, CNST, DDHD2, FAM151B, FBF1, FIBCD1, FOXB2, FSD2, GAGE12E, GP2, INSR, INTS8, KDM6A, KIR2DL1, KRT15, LXN, MPP3, NDRG3, NTN5, PASD1, PLLP, PPP1R42, RNF44, SCAF11, SHC2, SLC25A16, SLC4A3, SLC7A11, SPAG7, SPANXA2, STK25, TAC1, UBE2D1, ZNF225, ZNF770
Column: CTM2-12-e670-s001.xls-Table_S6-Table_S6_Genes_used_for_pathway_enrichment_analysis
Caption: 7377 genes, and 5451 synonymous somatic mutations were identified in 3740 genes (supplementary Table **S1**)  Supporting Information  Click here for additional data file

Genes (41): ALKBH8, AP3D1, APEX1, ATF5, BAIAP3, BPGM, CD46, CDC40, CHRNA2, CLEC2A, CTSH, DENND6B, DNAJC8, EIF2A, EIF5A2, GCNT7, KLRC2, KPNA2, KRTAP10-10, LYPD2, MALSU1, NTRK2, OR5F1, OSER1, PDP1, PPOX, PROM2, RAB23, RBM23, RBM4B, SLIT1, SUPT6H, TAF1C, TBC1D16, TBX1, TM4SF19, TP73, UBE2J2, VPS26A, ZNF726, ZNF845
Column: CTM2-12-e670-s001.xls-Table_S6-Unnamed_1
Caption: 7377 genes, and 5451 synonymous somatic mutations were identified in 3740 genes (supplementary Table **S1**)  Supporting Information  Click here for additional data file

Genes (40): BIRC3, C14orf119, CALB2, CAMK2B, CASKIN1, CMTM3, COL11A2, CSE1L, DCAF8, DDX43, DDX52, DEPTOR, DYNLRB1, FGF6, FSD2, GGT7, GSS, H4C15, HACL1, JMJD4, MGME1, NENF, NNAT, PEDS1-UBE2V1, PHC1, PLD1, PPT2, PSMA6, RAB22A, RBM8A, RNF187, RRAGC, SPSB3, STK3, SUMF2, TBC1D32, TPPP3, VCF1, YAP1, ZSWIM1
Column: CTM2-12-e670-s001.xls-Table_S6-Unnamed_2
Caption: 7377 genes, and 5451 synonymous somatic mutations were identified in 3740 genes (supplementary Table **S1**)  Supporting Information  Click here for additional data file

Genes (39): ABCF3, AICDA, ARF1, B3GALNT2, C6, CA4, CRPPA, CSNK2A2, DCP1B, DNAJC7, DRC9, FAM169A, FNTA, HEATR5A, IFFO1, LCMT1, MDM4, MIA3, NGRN, PAK2, PDCD6IP, PDYN, PHKG1, POLM, RIMS2, RPS29, S100A10, SMIM19, SMIM22, TAPBPL, THEMIS, THSD4, TPX2, TRIB3, USF1, USP13, WASF1, ZMYM1, ZNF197
Column: CTM2-12-e670-s001.xls-Table_S6-Unnamed_3
Caption: 7377 genes, and 5451 synonymous somatic mutations were identified in 3740 genes (supplementary Table **S1**)  Supporting Information  Click here for additional data file

Genes (36): ADH6, ANP32E, CTAGE6, CTCFL, DAXX, DEFB1, DEMA1, EBAG9, FCGR1A, GMPPA, GOLGA7B, GPA33, GPR171, GSX2, H1-1, H3C14, HMGB4, KIF3B, LCE4A, MUSTN1, NDUFB4, OR51B5, OR51Q1, OR52N4, OR6P1, OR9A2, RPTOR, SSMEM1, STK4, TNP1, TOMM5, TRIM32, TSPYL6, ULBP1, WFDC3, XXYLT1
Column: CTM2-12-e670-s001.xls-Table_S6-Unnamed_4
Caption: 7377 genes, and 5451 synonymous somatic mutations were identified in 3740 genes (supplementary Table **S1**)  Supporting Information  Click here for additional data file

Genes (36): ALKBH8, AMY2A, ANP32D, C19orf81, CAMLG, CLEC2A, COPA, CTSH, EIF5A2, EVI2B, GAGE12G, GAGE2A, GARIN6, HACL1, IDH3G, KRTAP12-4, KRTAP19-1, KRTAP4-12, MGME1, MIA, NOP10, OMG, OR4N4, OR6C6, OR9I1, OTC, PIGW, RGS9BP, SCP2D1, SERINC4, SURF4, TATDN3, TMEM106C, VCF1, YAP1, ZNF671
Column: CTM2-12-e670-s001.xls-Table_S6-Unnamed_5
Caption: 7377 genes, and 5451 synonymous somatic mutations were identified in 3740 genes (supplementary Table **S1**)  Supporting Information  Click here for additional data file

Genes (41): APEX1, ARF1, C6, CA4, CD46, CDC40, CMTM3, COL11A2, DDX43, DDX52, DEPTOR, GCNT7, GGT7, H4C15, KLRC2, KPNA2, LCMT1, MALSU1, NENF, NGRN, NNAT, PAK2, PCDHGA6, PDCD6IP, PDP1, PHC1, PLD1, POLM, PPOX, RBM4B, RPS29, STK4, SUMF2, SUPT6H, TAPBPL, TBC1D32, TPPP3, WASF1, ZMYM1, ZNF197, ZSWIM1
Column: CTM2-12-e670-s001.xls-Table_S6-Unnamed_6
Caption: 7377 genes, and 5451 synonymous somatic mutations were identified in 3740 genes (supplementary Table **S1**)  Supporting Information  Click here for additional data file

Genes (40): ABCF3, ANKRD18B, ANP32E, BLVRA, C14orf119, CALB2, CAMK2B, CX3CR1, DCP1B, DNAJC7, DYNLRB1, EBAG9, ERI1, FNTA, FSD2, GPA33, GSS, HEATR5A, IFFO1, JMJD4, MDM4, MIA3, PHKG1, PPT2, PSMA6, PYCR1, RAB22A, RBM8A, RNF187, RRAGC, S100A10, S100A16, THEMIS, TPX2, TRIB3, TSNAX, USF1, USP13, WFDC3, ZNF341
Column: CTM2-12-e670-s001.xls-Table_S6-Unnamed_7
Caption: 7377 genes, and 5451 synonymous somatic mutations were identified in 3740 genes (supplementary Table **S1**)  Supporting Information  Click here for additional data file

Genes (37): AICDA, ARSF, CACYBP, CCDC57, CCT8, CSE1L, DDHD2, DENND6B, DRC9, EIF2A, ENAH, FIBCD1, INTS8, KIR2DL1, KRT15, LRRC37B, MPP3, MRPS24, NDRG3, NTN5, OSER1, PASD1, PEDS1-UBE2V1, PLLP, PPP1R42, RPTOR, SLC25A16, SLC7A11, SMIM19, SNX9, TAC1, TICAM1, TM4SF19, TP73, TTLL3, XXYLT1, ZNF225
Column: CTM2-12-e670-s001.xls-Table_S6-Unnamed_8
Caption: 7377 genes, and 5451 synonymous somatic mutations were identified in 3740 genes (supplementary Table **S1**)  Supporting Information  Click here for additional data file

Genes (39): ATF5, C1QBP, CALHM1, CECR2, CIB3, CNOT10, CNST, DNAJC8, ETF1, FBF1, FBXL12, FOXB2, FSD2, GAGE12E, GP2, HAGH, INSR, KRTAP10-10, LXN, LYPD2, NICN1, PHYHD1, PROM2, RAB23, RBM23, RNF44, SCAF11, SHC2, SLC4A3, SPAG7, SPANXA2, STK25, TBC1D16, TBX1, UBE2D1, VPS26A, WIPI1, ZNF726, ZNF770
Column: CTM2-12-e670-s001.xls-Table_S6-Unnamed_9
Caption: 7377 genes, and 5451 synonymous somatic mutations were identified in 3740 genes (supplementary Table **S1**)  Supporting Information  Click here for additional data file

Genes (37): ABCF1, ANKRD37, BAHD1, C16orf46, CDR2L, CEP78, CYB561D2, DPYSL4, E4F1, FBP1, FBXO16, FRRS1L, GNL3, HERC2, HKDC1, IRAK1BP1, KDM6A, KIF2A, LDHA, LRP1, MELK, MNS1, ORM2, PCDHGA6, PGBD4, PLEC, POSTN, RGS17, RHBDL1, RNH1, SARNP, SCAMP2, SH2D7, SRFBP1, TICAM1, TTYH2, ZNF521
Column: CTM2-12-e670-s001.xls-Table_S6-Unnamed_10
Caption: 7377 genes, and 5451 synonymous somatic mutations were identified in 3740 genes (supplementary Table **S1**)  Supporting Information  Click here for additional data file

Genes (41): AANAT, ACOT13, BSPRY, CAMK1, CDC25C, CEP15, CEP78, CLCN7, DSC2, DUS1L, ERI1, ETF1, FBXO42, GALNT6, GRSF1, H2AC11, HEXA, KLC1, MATR3, MCUR1, MSMP, P2RY11, PARN, POC5, PPWD1, RTF1, SARNP, SCNN1G, SEC24A, SECISBP2L, SERPINB10, SLMAP, SPATA31C2, SPSB3, SUCLA2, SURF4, THOC6, TNFRSF9, TSC2, ZNF532, ZNF558
Column: CTM2-12-e670-s001.xls-Table_S6-Unnamed_11
Caption: 7377 genes, and 5451 synonymous somatic mutations were identified in 3740 genes (supplementary Table **S1**)  Supporting Information  Click here for additional data file

Genes (35): ADH6, ANP32D, CIDEA, CTAGE6, DEFB1, DEMA1, FCGR1A, GARIN6, GMPPA, GOLGA7B, GPR171, GSX2, H1-1, H3C14, HMGB4, IRAK1BP1, LCE4A, MUSTN1, NDUFB4, OR4N4, OR51B5, OR51Q1, OR52N4, OR6C6, OR6P1, OR9A2, OR9I1, RABL2B, SERINC4, TMEM106C, TNP1, TOMM5, TRIM32, TSPYL6, ULBP1
Column: CTM2-12-e670-s001.xls-Table_S6-Unnamed_12
Caption: 7377 genes, and 5451 synonymous somatic mutations were identified in 3740 genes (supplementary Table **S1**)  Supporting Information  Click here for additional data file

Genes (36): ABCF1, BAHD1, BSPRY, C16orf46, C19orf81, CAMLG, COPA, CYB561D2, E4F1, EVI2B, GAGE12G, GAGE2A, KRTAP12-4, KRTAP19-1, KRTAP4-12, LRP1, MELK, MIA, MNS1, NOP10, OMG, ORM2, OTC, PIGW, PLEC, POSTN, RGS17, RGS9BP, RHBDL1, SCP2D1, SH2D7, TATDN3, TMEM50A, ZNF521, ZNF671, ZNF839
Column: CTM2-12-e670-s001.xls-Table_S6-Unnamed_13
Caption: 7377 genes, and 5451 synonymous somatic mutations were identified in 3740 genes (supplementary Table **S1**)  Supporting Information  Click here for additional data file

Genes (40): AANAT, ANKRD37, CAMK1, CDR2L, CIDEA, CNR2, DPYSL4, DUS1L, ECI1, FBP1, FBXO16, FBXO42, FRRS1L, GFRA3, GNL3, GRSF1, HERC2, HEXA, HKDC1, KIF2A, MATR3, MCUR1, MSMP, MYH1, OSBPL8, P2RY11, PARN, PGBD4, PHACTR4, RNH1, SCAMP2, SCNN1G, SECISBP2L, SLC6A15, SLMAP, SPATA31C2, SRFBP1, SUCLA2, TMEM38B, TTYH2
Column: CTM2-12-e670-s001.xls-Table_S6-Unnamed_14
Caption: 7377 genes, and 5451 synonymous somatic mutations were identified in 3740 genes (supplementary Table **S1**)  Supporting Information  Click here for additional data file

Paper: PMC8782496 (part 2 of 2)
